Paper: PMC2844838
Source: Rummagene, which extracts columns of genes from supplementary tables. Genes are given as human symbols even where the study used another organism, and not in the table's order.

Column: zdb907.nxml--Gene
Caption: performed using Failsafe PCR kits (EPICENTRE Biotechnologies). Mouse quantitative PCR primer sequences are in **Table 1**  Mouse quantitative PCR primer sequencesL32ForwardReverseAgRPNPYPOMCLepLPLFABP4FASNACACA
Genes (7): FASN, NPY, LPL, RPL32, POMC, ACACA, FABP4
